Paper: PMC4974138
Gene lists read by software from the paper's tables and supplementary files (Rummagene). Names were converted to human gene symbols, whatever the organism studied; row order is not kept.

Column: v1.xml-Table_3-Genes
Genes (24): CYLD, FKBP11, KLF6, UBD, IGF1R, IL2RB, NRDC, TYMP, ERCC1, EAF2, SLC39A6, CTNNA1, ADAR, NR1H3, DDAH1, GADD45B, GZMK, SDF2L1, ANTXR1, ABI2, RGS12, FGFR4, SMARCE1, KRAS

Column: v1.xml-Table_4-Gene
Genes (8): TYMP, DDAH1, KLF6, EAF2, NR1H3, ABCB1, IL2RB, SNX13
